Paper: PMC11660741
Source: Rummagene, which extracts columns of genes from supplementary tables. Genes are given as human symbols even where the study used another organism, and not in the table's order.

Column: CSSC-17-e202401007-s001.pdf-15-Atom_1
Genes (5): SUPT20H, C6, POLR3H, C7, PLAC8

Column: CSSC-17-e202401007-s001.pdf-17-Atom_1
Genes (11): BBS9, TBL1XR1, C4A, C7, POLR3H, C12orf57, C9, C3, PLAC8, NUCLEOLIN, C5

Column: CSSC-17-e202401007-s001.pdf-19-Atom_1
Genes (9): C2, C5, C9, C7, C4A, SUPT20H, C3, PLAC8, C12orf57
